Paper: PMC8840030
Gene lists read by software from the paper's tables and supplementary files (Rummagene). Names were converted to human gene symbols, whatever the organism studied; row order is not kept.

Column: 12935_2022_2499_MOESM3_ESM.docx-0-Correlated_gene
Caption: we detected a negative correlation of ZHX2 with multiple members of S100 (Additional file **3**)  Additional file 3: Table S3. The cBioPortal analysis negative correlation of ZHX2 expression with S100 family in thyroid cancer patients [Thyroid Carcinoma (TCGA, PanCancer Atlas)] listed in the table
Genes (5): S100A1 S100A12 S100A14 S100A7A S100G
